Paper: PMC12505257
Gene lists read by software from the paper's tables and supplementary files (Rummagene). Names were converted to human gene symbols, whatever the organism studied; row order is not kept.

Column: ic5c03677_si_001.pdf-11-Ru3
Genes (7): C2, C3, C4A, C5, C6, C7, C9

Column: ic5c03677_si_001.pdf-14-C3
Genes (5): C3, C4A, C5, C9, POLR3E

Column: ic5c03677_si_001.pdf-14-C1
Genes (5): C2, C4A, C9, CNOT11, POLR3E

Column: ic5c03677_si_001.pdf-15-C30; ic5c03677_si_001.pdf-32-C38
Genes (6): CD82, CKLF, MIEN1, POLR3E, POLR3F, POLR3G

Column: ic5c03677_si_001.pdf-17-P2
Genes (6): C2, C3, C4A, C5, C6, C7

Column: ic5c03677_si_001.pdf-28-C1
Genes (11): BBS9, C2, C3, C4A, C5, C6, C7, C9, CD82, CKLF, POLR3G

Column: ic5c03677_si_001.pdf-29-C32
Genes (5): CD82, CDK5RAP1, CNOT11, MIEN1, POLR3F

Column: ic5c03677_si_001.pdf-30-C2
Genes (5): C2, C3, C4A, C5, C9

Column: ic5c03677_si_001.pdf-30-C1
Genes (6): C2, C5, C9, CD82, CKLF, POLR3G

Column: ic5c03677_si_001.pdf-31-C5
Genes (6): C5, C6, C7, CD82, CKLF, POLR3G

Column: ic5c03677_si_001.pdf-32-C31
Genes (6): CD82, CKLF, CNOT11, MIEN1, POLR3E, POLR3F
